Gene lists read by software from the paper's tables and supplementary files (Rummagene). Names were converted to human gene symbols, whatever the organism studied; row order is not kept.

Genes (6): FOSL1 MKS1 MAF1 GDPGP1 TBCE EIF2AK4
Column: zmk3475.nxml--Protein
Caption: 10 proteins were FRA1, GCN2, KCS1, KSP1, LHP1, MAF1, MKS1, SSD1, VTC2, and YJL016W (**Table 1**)  Proteins for which phosphorylation decreased at PKA consensus motif RRxS after rapamycin treatmentFRA1GCN2KCS1KSP1LHP1MAF1MKS1SSD1VTC2YJL016W

Paper: PMC2947482
